Paper: PMC9981782
Source: Rummagene, which extracts columns of genes from supplementary tables. Genes are given as human symbols even where the study used another organism, and not in the table's order.

Column: Table_1.docx-0-Gene
Caption: participants (No. 2020PS198K). The baseline information about all patients with PCOS is shown in **Supplementary Table 1**  Click here for additional data file
Genes (6): GALNT14, NOX1, FTL, GAPDH, ACVR1B, PHF21A
